Paper: PMC4367087
Source: Rummagene, which extracts columns of genes from supplementary tables. Genes are given as human symbols even where the study used another organism, and not in the table's order.

Column: mgg30003-0143-sd3.docx-0-Gene
Caption: excluded as rare or novel polymorphisms by segregation analysis or from previously published evidence (**Table S1**)
Genes (11): TRPV4, NEFL, BSCL2, DCTN1, LRSAM1, AARS1, BICD2, KIF1B, SETX, GDAP1, YARS1

Column: mgg30003-0143.nxml--Gene
Caption: further 12 are novel putative pathogenic variants, not previously described in variant databases (dbSNP 1**3**)  Novel sequence variants in IPN genes inplicated in diseaseSETXNEFLTRPV4KIF1BBICD2
Genes (5): BICD2, TRPV4, SETX, NEFL, KIF1B
